Source: Rummagene, which extracts columns of genes from supplementary tables. Genes are given as human symbols even where the study used another organism, and not in the table's order.

Genes (993): ABCA2, ABCC2, ACAP3, ACVR2B, ACYP2, ADA, ADAM22, ADCY1, ADCY5, ADD2, ADGRL3, AFAP1L2, AGAP2, AGAP5, AGO2, AGPAT4, AHCY, AHDC1, AIF1, AKT3, ALDH1L2, ALG5, ALKBH7, AMER1, AMOTL2, ANKRD13B, ANKRD36, ANKRD36B, ANKRD44, ANO8, ANXA2, ANXA4, APBA1, APC2, APOBEC3G, APOC1, APOC2, ARFGEF3, ARHGAP11B, ARHGAP33, ARHGAP35, ARHGEF4, ARID1A, ARK2C, ARL10, ARPC3, ARVCF, ASB16, ASPM, ASXL2, ATAD5, ATCAY, ATP10B, ATP2A1, ATP5F1E, ATP5MC1, ATP5MC3, ATP5ME, ATP5MF, ATP5MG, ATP5MJ, ATP5MK, ATP5PD, ATP5PF, ATP5PO, ATP6V0A4, ATP6V0B, ATP6V0E1, ATP6V1F, ATRAID, AZGP1, B2M, B4GALNT1, B9D1, B9D2, BACH2, BAHCC1, BCAS4, BCL7A, BCOR, BCR, BET1, BLOC1S1, BMP8B, BOLA3, BRCA2, BRD3, BRIP1, BRSK2, BRWD3, BTNL9, C12orf57, C12orf60, C19orf53, C1D, C1QA, C1S, C1orf53, C1orf54, C2orf76, C4BPA, C4orf36, C8orf76, CACNA1G, CACNA2D2, CACNG4, CACNG5, CALHM6, CAPSL, CAPZA2, CARMIL3, CASP4, CATIP, CAVIN4, CBX2, CBX6, CCDC136, CCDC144A, CCDC150, CCL2, CCL26, CCL7, CCNB3, CCND1, CCNQ, CCT6B, CD244, CD48, CD58, CD63, CDC25A, CDHR1, CDKL5, CDON, CECR2, CELSR3, CENPE, CENPF, CEP152, CEP85L, CETN2, CFAP126, CGRRF1, CHCHD5, CHD3, CHD7, CHML, CHRNA4, CHRNB2, CHTF18, CIAO2A, CIB1, CILK1, CIMAP3, CIT, CKLF, CLDN23, CLEC12A, CLEC2B, CLEC3B, CLEC4A, CLIC1, CLSPN, CLYBL, CMBL, CMC1, CNIH1, CNKSR1, CNTN3, CNTNAP5, COA3, COA5, COA6, COL11A1, COL11A2, COL19A1, COL9A1, COMMD1, COMMD10, COMMD7, COMMD8, COPS9, COPZ2, COX14, COX5B, COX6A1, COX7A2, COX7A2L, COX7B, COX7C, COXFA4, CPAP, CPQ, CPVL, CREM, CRIPT, CRYL1, CSMD1, CSMD2, CSMD3, CSNK1E, CSRNP3, CST6, CSTA, CTBS, CTIF, CTSH, CTTNBP2, CXCL14, CXXC4, CYB5R1, CYBA, CYP27C1, CYSTM1, DAAM2, DACT2, DAZ1, DCN, DDI2, DERA, DGKD, DGKH, DGKI, DIP2C, DLG5, DLGAP1, DLL1, DNAAF4, DNAH10, DNAH8, DNAI7, DNAJB9, DNAJC19, DNM3, DOCK3, DOT1L, DPCD, DPM3, DPY30, DPYSL4, DRC12, DRC2, DSCAM, DSCAML1, DSTN, DUSP23, DYNLT1, DYNLT2B, E2F2, EAF2, EDEM2, EDN2, EEF1AKMT1, EEPD1, EFEMP1, EFS, EIF4EBP3, ELF3, ELFN2, EMG1, EP300, EPB41, EPHB1, ERCC6L2, ERN1, ESPL1, ETFRF1, ETHE1, ETNK2, ETV2, ETV3, EVA1C, EYS, FAM171A2, FAM222A, FAM229B, FAM53B, FAS, FASN, FBN3, FBXO22, FBXO6, FCER1G, FCGR1A, FHOD3, FLRT1, FNIP2, FOXM1, FOXO3B, FSIP1, FTL, FUNDC2, FUOM, FUT9, GABARAPL2, GABRR2, GAL3ST1, GALNT13, GDF3, GEMIN7, GFOD1, GFRA1, GIMAP2, GLCCI1, GLIPR1L2, GLRX, GMFG, GNG10, GNG11, GOLT1B, GON7, GPA33, GPC2, GPR160, GPR17, GPR173, GPR179, GPR65, GPRIN1, GPRIN2, GPX1, GRID2, GSE1, GSTO1, GTF2A2, GTF3A, GTSE1, GUCY1A2, H4C11, HAMP, HASPIN, HAX1, HCN3, HCST, HEBP2, HECTD4, HERC2, HIC2, HIGD1A, HINT1, HIP1, HIP1R, HIPK2, HLA-DMA, HLA-DMB, HLA-DRA, HLA-DRB1, HMGCS1, HNMT, HOPX, HOXB7, HP, HPGDS, HSCB, HSD17B8, HSPE1, HYKK, IAH1, ICAM4, IFI27L2, IFT20, IFT43, IGF2R, IGFBP3, IGFBP6, IGFBP7, IGSF9B, IL15, IL18, IL1RAPL1, IL20RA, IL7, INAVA, INCENP, INHBC, INHBE, INMT, IPMK, IQGAP3, ISCA2, ITGAE, ITM2B, JARID2, JCHAIN, KANK1, KAT6B, KBTBD3, KCNA2, KCNA3, KCNB1, KCND3, KCNH7, KCNH8, KCNJ8, KCNJ9, KCNN3, KCTD16, KDM4B, KDM6B, KGD4, KIAA1549, KIAA1958, KIF11, KIF13A, KIF14, KIF18B, KIF1A, KIF1B, KIF21B, KIF26A, KIF4A, KIF4B, KIF5C, KIF9, KIFC1, KLF12, KLHDC9, KLHL11, KLRC4, KMT2A, KNL1, KREMEN2, KRT10, KRT7, LAMTOR4, LAMTOR5, LARGE1, LAYN, LCOR, LGALS1, LGALS3, LGR5, LGR6, LHX4, LILRA5, LIMS2, LINGO3, LMNB1, LMTK1, LMTK2, LPAR2, LPAR6, LRIT2, LRMDA, LRRC10, LRRC34, LRRC4, LRRC8B, LRRIQ1, LRRN1, LRRN4, LRRN4CL, LRRTM1, LSAMP, LST1, LTB4R2, LY86, LY96, LYPD1, LYPLA1, LYRM1, LYRM9, LYSMD2, MAGI1, MAGT1, MAML2, MAMLD1, MAP1LC3A, MAP3K7CL, MAP3K9, MAP4K5, MAPK8IP3, MAPT, MARCHF8, MASP2, MAST1, MB, MCF2L, MCRIP2, MCUB, MDC1, MDH1B, MDN1, MDP1, MED13L, MED31, MEGF11, MEGF6, MEX3A, MEX3B, MFAP4, MGMT, MGP, MGST2, MGST3, MICAL3, MICOS13, MIEN1, MKI67, MLF1, MLXIP, MN1, MORN2, MORN5, MPC1, MREG, MRPL11, MRPL13, MRPL22, MRPL33, MRPL34, MRPL54, MRPS12, MRPS15, MRPS23, MRPS28, MRPS33, MS4A6A, MSH5, MSMP, MSRB1, MST1R, MT3, MTCL2, MTCL3, MTHFS, MTLN, MTSS1, MTSS2, MUC12, MVB12B, MYB, MYCBP, MYCL, MYCN, MYL12B, MYL6, MYO5A, MYORG, MYT1, NAA20, NAA38, NAT1, NAV1, NBEA, NBEAL1, NCAM1, NCF4, NCKAP5, NCOA2, NDP, NDUFA1, NDUFA11, NDUFA13, NDUFA2, NDUFA3, NDUFA7, NDUFAB1, NDUFAF5, NDUFB1, NDUFB2, NDUFB3, NDUFB5, NDUFB6, NDUFB7, NDUFB9, NDUFC1, NDUFV2, NECTIN1, NENF, NET1, NEU4, NEURL1B, NFIX, NID1, NIN, NIPSNAP3A, NIT2, NKD1, NKPD1, NLGN2, NME1, NME2, NME5, NOP10, NOS1, NOTCH1, NPC2, NQO1, NR6A1, NRXN2, NSD2, NTPCR, NUMA1, NXT1, OBSCN, OPCML, ORMDL2, OSER1, OST4, OSTC, OTOS, OTUD7A, OVCA2, P2RX7, PAM16, PAX1, PCDH11X, PCDH15, PCDHB15, PCDHGA11, PCDHGC4, PDCD11, PDGFRA, PDRG1, PDZD11, PDZD4, PDZD8, PDZK1IP1, PDZRN3, PEX2, PFDN5, PHACTR1, PHF11, PHF21B, PHPT1, PIERCE1, PIH1D2, PIR, PKD1, PKDREJ, PKIG, PKMYT1, PLAAT4, PLCB4, PLCH2, PLEKHG3, PLTP, PLXNA3, PLXNB3, POLE, POLQ, POLR2G, POLR2L, POMC, POMK, POMP, POU3F3, PPCS, PPM1E, PPM1L, PPM1N, PPP1R42, PRADC1, PRDX4, PRELID3B, PRG4, PROCR, PROM2, PROX1, PRR11, PRRC2A, PRRC2B, PSENEN, PSMA7, PSMB3, PSMB8, PSME1, PTCH1, PTPRD, PTPRS, PTRHD1, PTS, PTX3, PYCARD, PYROXD1, RAB32, RAB34, RAB3B, RAB3IP, RAB5IF, RAB9B, RAD54L, RAD54L2, RALGPS1, RAMP1, RANBP17, RARRES1, RBKS, RBP3, RBX1, RCOR2, REC8, RECQL4, REM1, REV3L, RFESD, RGP1, RGS10, RGS18, RGS2, RGS8, RHBDL3, RIBC1, RILP, RLIG1, RMDN2, RNASE2, RNASE3, RNF144A, RNF150, RNF168, RNF181, RNF212, RNF39, ROMO1, ROPN1L, RPL13A, RPL18A, RPL22L1, RPL24, RPL26L1, RPL27, RPL27A, RPL34, RPL35, RPL36, RPL39, RPL41, RPL9, RPS10, RPS11, RPS13, RPS14, RPS15A, RPS18, RPS19, RPS21, RPS27L, RPS29, RPS3, RPS3A, RPS5, RPS6, RPS7, RPS9, RRAS, RRM2, RSL24D1, RSPH14, RTKN2, RYR1, S100A10, S100A11, S100A13, S100A4, S100A6, S100A8, S100B, SALL3, SAPCD2, SAR1B, SAT1, SATB1, SBF1, SBK1, SCG5, SCN3A, SCN8A, SCOC, SCUBE3, SDC2, SDCBP2, SDHAF3, SDHAF4, SDHD, SEC11C, SELENOF, SELENOH, SELENOM, SELENOT, SELENOW, SEMA3D, SEMA5B, SEMA6C, SEPTIN3, SERF2, SERINC5, SERTAD1, SETD5, SFMBT2, SFRP1, SH3RF3, SHISA7, SHLD1, SHROOM4, SKIC8, SKP1, SLC16A4, SLC1A1, SLC26A1, SLC27A5, SLC38A1, SLC45A2, SLC66A3, SLC8A3, SLITRK1, SLPI, SLX4, SMAD9, SMARCA4, SMIM11, SMIM20, SMIM3, SMOC1, SNRPD2, SNRPE, SNRPG, SNX10, SNX29, SNX30, SOCS7, SOX10, SOX11, SOX5, SOX6, SOX8, SPA17, SPAG4, SPAG5, SPATA17, SPATA4, SPDYE5, SPEF1, SPEN, SPHKAP, SPTBN2, SREBF2, SRGN, SRI, SRRM2, SRXN1, STOX2, STRN, SULT1A1, SULT2B1, SURF1, SUSD5, SYCE3, SYN3, SYNE1, SYNE2, SYNE3, SYNPO2L, SZT2, TANC2, TAOK1, TBC1D16, TCAF1, TCF20, TECTA, TEFM, TEN1, TET1, TET3, TEX26, TFPI2, THSD4, TICRR, TIMM8B, TIPE2, TLCD1, TLR9, TMA7, TMBIM4, TMEM121B, TMEM126B, TMEM141, TMEM14B, TMEM14C, TMEM17, TMEM176A, TMEM176B, TMEM179B, TMEM183A, TMEM216, TMEM219, TMEM223, TMEM230, TMEM231, TMEM256, TMEM267, TMEM42, TMEM50B, TMEM63C, TMEM70, TMEM71, TMIE, TMPRSS9, TMSB10, TNFRSF11B, TNFRSF13C, TNFSF12-TNFSF13, TNFSF13, TNIK, TNK2, TNR, TNRC18, TNRC6B, TNRC6C, TOMM7, TONSL, TPT1, TRAPPC2L, TREM2, TRIAP1, TRIM67, TRMT112, TRPV3, TSHR, TSHZ1, TSPAN6, TSSK3, TTBK1, TTC29, TTN, TUB, TUBA1C, TUBB1, TULP4, TXNDC17, TYROBP, UBD, UBL5, UBXN7, UHRF1, UNC79, UQCR10, UQCR11, UQCRQ, USP49, USP54, UXT, VAMP5, VAMP8, VAX1, VMO1, VPS13D, VPS29, VSTM1, WASF1, WDR62, WFDC2, WFDC3, WFIKKN1, WNK2, WNK3, XKR4, XRCC2, XYLT1, YAE1, ZBED3, ZBTB12, ZBTB16, ZBTB8B, ZCCHC14, ZEB2, ZFAND2A, ZFP69B, ZGRF1, ZKSCAN1, ZKSCAN8, ZMIZ1, ZMYND12, ZNF135, ZNF221, ZNF37A, ZNF462, ZNF469, ZNF488, ZNF541, ZNF609, ZNF618, ZNF646, ZNF676, ZNF697, ZNF704, ZNF711, ZNF74, ZNF778, ZNF81, ZNF827, ZNHIT1
Column: Table_5.XLSX-DEG-gene_name
Caption: 2, 107 (oligoastrocytoma Supplementary Table 3), 438 (astrocytoma Supplementary Table 4), and 67 (glioblastoma **Supplementary Table 5**)  All enriched pathways identified different between high or low TMEM230 expression in glioblastoma of patients from DEG  Click here for additional data file

Genes (276): ABCC3, ADAM12, ADAM19, ADGRE1, ADGRE2, ALDH1A3, AMPD3, ANG, ANGPT2, ANXA1, ANXA2, ANXA5, APOBEC3F, APOBEC3G, APOL1, AQP5, ASIC1, B3GNT7, BANK1, BCAT1, BCO2, C10orf105, C1RL, CA2, CA3, CAPG, CARD16, CASP4, CASP8, CAV1, CAVIN1, CCDC152, CCN4, CD109, CD3E, CD58, CD7, CD74, CFAP45, CHI3L1, CHRNA1, CHST6, CIITA, CISH, CLCF1, CLIC1, CMKLR2, CMYA5, COL21A1, COL4A1, COL4A2, COL5A1, CPPED1, CPQ, CRACD, CRYZ, CSMD1, CST3, CTSW, CTSZ, CXCL10, CXCL11, CXCL9, CYP27A1, DDIT4L, DIRAS3, DMRTA2, DNAH11, DPEP1, DPP4, DPY19L1, DPYD, DRC5, DUSP10, EHD2, ELOVL1, EMILIN2, EMILIN3, EMP3, EN1, EVA1C, EVC2, EVI2A, EXOC3L2, EYA4, FABP5, FAM114A1, FAM180B, FAT2, FBXO17, FCGBP, FCGR2A, FCGR2C, FCGR3A, FGFBP2, FGFRL1, FKBP9, FLNC, FSTL1, FTL, G0S2, GALNT3, GAPT, GBP1, GDF15, GNG5, GNLY, GPR37, GPR65, GPX8, GRID2IP, GRIN2B, GSN, GZMA, GZMK, HAMP, HDAC4, HEBP1, HLA-DMA, HLA-DMB, HLA-DOA, HLA-DPA1, HLA-DPB1, HLA-DQA1, HLA-DQA2, HLA-DRA, HLA-DRB1, HMOX1, HOXA1, HOXB3, HPN, HS3ST3B1, HSF2BP, HSPB7, HTATIP2, IBSP, IFI30, IGF2BP2, IGF2BP3, IGFBP2, IGFBP5, IL1RAP, IL2RB, IQGAP1, ITGA2, ITGAL, JAK3, JHY, KCNIP2, KCNJ11, KCNK5, KCNN4, KCTD14, KHNYN, LDLRAP1, LGR6, LPAR1, LRMDA, LRRN4CL, LSP1, LTF, LUM, LXN, MACC1, MAOB, MAP1LC3C, MAP3K7CL, MATCAP1, MCUB, MEOX2, MMP9, MOXD1, MRC2, MSN, MXRA5, MYL12A, MYO1G, NINJ2, NOX4, NPC2, NSUN7, OPLAH, OR4N4, OSCAR, OTP, P3H2, PADI2, PCDHGA11, PCDHGA5, PCDHGB3, PDCD1LG2, PDE6B, PDGFA, PDPN, PHF11, PIPOX, PLA2G5, PLAT, PLAU, PLEKHF1, PLLP, PLP2, PLS3, PMEL, PMP22, POSTN, PRICKLE3, PSRC1, PTGS1, PYGL, PYGM, RAB32, RAB34, RARRES2, RBP1, RELL1, RGS3, RNASE4, RNF135, RYR3, S100A11, S100A4, S100A6, S100B, S1PR3, SDC4, SERPINA1, SERPINA5, SFRP4, SH2D1A, SH2D4A, SH3BGR, SLAMF8, SLC2A10, SLC31A2, SLC43A3, SMIM3, SOCS1, SOD2, SPINT1, SPRY1, SQOR, SRPX2, STAC, STEAP3, SWAP70, SYNGR2, TAGLN2, TBC1D10A, TCEA3, TGFB2, THSD4, TLR8, TMBIM1, TMEM154, TMEM176A, TMEM176B, TMEM255B, TMT1B, TNFAIP6, TNFAIP8, TNFRSF11B, TNFRSF12A, TNK2, TRAF3IP3, TRIP6, TRPM8, TTC12, TUBA1C, UPK2, UPP1, VAV3, VIM, VWA1, XKR8, ZNF683
Column: Table_3.XLSX-DEG-gene_name
Caption: from the most variable expressed genes revealed 335 (oligodendrogliomas Supplementary Table 2), 107 (oligoastrocytoma **Supplementary Table 3**)  All enriched pathways identified different between high or low TMEM230 expression in oligoastrocytoma of patients from DEG  Click here for additional data file

Genes (114): AGA, ALDH1A3, ALDH3A1, ANG, ANGPTL7, ANXA1, ANXA2, ARHGAP18, ASIC3, BBS12, BCKDHB, BTBD17, C1R, C1RL, C1S, C7orf57, CAPS, CCDC89, CD109, CD59, CEACAM19, CECR2, CIMAP3, COL21A1, COL7A1, CP, CPXM2, CTBS, CTNNA1, CYBRD1, DDIT4L, DNAH11, DNAI7, DOT1L, DSG2, DYNLT5, ECM2, ECRG4, EN1, ENPP1, ETFBKMT, ETFRF1, FILIP1L, FLNC, FNDC8, FOXJ1, FSTL1, GBA1, GMPR, GOLPH3L, GPR55, GYG1, HDAC4, HIC2, HLA-DRA, HLA-G, INSRR, JCHAIN, KCNJ8, KDM4B, LAX1, LTF, MANSC1, MED21, MFAP4, MRGPRF, MT1E, MT1G, MT1M, NBPF15, NCOR2, NNMT, OVGP1, PAX3, PDPN, PIGP, PLA2R1, PLAU, PLP2, PRDX6, PSENEN, PYGL, RABL3, RALBP1, RARRES2, RASSF8, RHOQ, RNASE4, S100A10, S100A6, SEC11C, SERPINA5, SERPING1, SETD5, SFRP4, SH2D4A, SIL1, SLC47A2, SLIT2, SOD2, SQOR, ST6GALNAC2, STEAP3, SUMF1, SYTL3, TAX1BP3, TBC1D3B, TMEM107, TMEM230, TNFRSF11B, TREM1, TTC12, TWSG1, WDR38
Column: Table_9.XLSX-DEG-gene_name
Caption: in low grade (G2) and high grade (G3) astrocytoma (Supplementary Figures 8, 9 and **Supplementary Tables 9**)  All enriched pathways identified different between high or low TMEM230 expression in low grade (G2) astrocytoma of patients from DEG  Click here for additional data file

Genes (2226): AARD, ABAT, ABCA10, ABCA13, ABCA4, ABCA5, ABCA7, ABCC3, ABCC8, ABHD15, ABI3, ABRACL, ABTB2, ACAA2, ACACB, ACADL, ACADS, ACAN, ACAP1, ACKR1, ACOT4, ACSF2, ACSL1, ACSL6, ACTA2, ACTG2, ACTL10, ACTN1, ACTR3C, ACTRT3, ACY3, ADA2, ADAM12, ADAM22, ADAM28, ADAM29, ADAM33, ADAMTS14, ADAMTS16, ADAMTS3, ADAMTS4, ADAMTS6, ADAMTS7, ADAMTSL3, ADAMTSL4, ADAP2, ADGRE1, ADGRE2, ADGRG5, ADGRG6, ADGRV1, ADIG, ADIRF, ADM2, ADM5, ADORA3, ADPRH, ADRA2A, ADRA2B, ADRA2C, ADSS1, AEBP1, AFAP1L2, AGBL2, AGMAT, AGPAT2, AGTRAP, AHCYL1, AHNAK2, AHSG, AIF1, AJUBA, AK2, AK7, AKIRIN1, AKR1C2, AKR7A3, ALDH1A2, ALDH1A3, ALDH1L2, ALDH3A1, ALDH3B1, ALDH4A1, ALG14, ALK, ALOX12B, ALOX5, ALOX5AP, ALPK1, AMH, AMIGO2, AMPD3, AMZ1, ANG, ANGPT1, ANGPTL2, ANGPTL7, ANK1, ANKEF1, ANKK1, ANKRD35, ANKRD45, ANKRD55, ANKRD9, ANKUB1, ANO6, ANO8, ANO9, ANXA1, ANXA11, ANXA13, ANXA2, ANXA2R, AOX1, AP2S1, APBB1IP, APC2, APLP1, APOB, APOBEC3C, APOBEC3D, APOBEC3F, APOBEC3G, APOC2, APOL1, APOL4, AQP1, AQP3, AQP5, AQP9, ARAP3, ARC, ARFGEF3, ARHGAP15, ARHGAP18, ARHGAP25, ARHGAP30, ARHGAP4, ARHGAP6, ARHGAP9, ARHGDIB, ARHGEF16, ARHGEF37, ARHGEF5, ARL10, ARL11, ARL9, ARMC2, ARMC3, ARMH1, ARPC1B, ARSI, ARTN, ARX, ASAP3, ASB14, ASB5, ASCL2, ASF1B, ASGR2, ASIC1, ASIC4, ASPM, ASPN, ASS1, ATAD3C, ATCAY, ATF3, ATF7IP2, ATG4C, ATP1B1, ATP2A3, ATP6V0B, ATP8B1, ATP8B4, AUNIP, AVIL, B3GNT2, B3GNT5, B3GNT7, B3GNT8, B4GALT1, B9D2, BACE2, BAIAP2, BAIAP3, BANK1, BATF, BATF3, BCAR3, BCAS2, BCAS4, BCAT1, BCHE, BCL2L12, BCO2, BDKRB2, BEST4, BFSP1, BHLHE22, BHLHE41, BHMT2, BIN2, BIRC3, BLK, BLNK, BLVRB, BMP2, BRWD3, BSCL2, BST1, BST2, BTBD17, BTK, C10orf105, C10orf67, C11orf21, C12orf75, C16orf54, C16orf89, C19orf38, C1QA, C1QB, C1QC, C1QL4, C1R, C1RL, C1S, C1orf122, C1orf162, C1orf53, C1orf54, C1orf87, C2, C20orf204, C2CD2, C3, C3AR1, C3orf52, C4A, C5AR1, C5AR2, C6, C6orf141, C7, C7orf57, C8orf34, CA13, CA2, CA3, CA9, CABCOCO1, CABP4, CACHD1, CACNA1A, CACNA1F, CACNA1S, CACNG2, CACNG4, CALHM6, CAPG, CAPN12, CAPN14, CAPNS1, CAPSL, CAPZA1, CARD11, CARD16, CARD19, CARD9, CARMIL3, CASP1, CASP4, CASP6, CASP8, CASQ2, CASZ1, CATSPERQ, CAVIN1, CBLN3, CBR1, CBX2, CCDC122, CCDC146, CCDC152, CCDC154, CCDC163, CCDC18, CCDC190, CCDC24, CCDC3, CCDC30, CCDC40, CCDC69, CCDC8, CCDC81, CCDC88C, CCDC89, CCL20, CCL22, CCL25, CCL28, CCL5, CCN1, CCN4, CCNA1, CCNB1, CCNB2, CCNE1, CCNO, CCR1, CCR2, CCR5, CD101, CD109, CD14, CD163, CD19, CD2, CD200R1, CD226, CD244, CD247, CD248, CD274, CD300A, CD300C, CD300LF, CD302, CD33, CD37, CD3D, CD3E, CD4, CD40, CD44, CD5, CD52, CD53, CD55, CD58, CD6, CD68, CD69, CD7, CD72, CD74, CD79A, CD79B, CD83, CD86, CD8A, CD96, CDC20, CDC42, CDC42EP5, CDC6, CDCA8, CDCP1, CDHR1, CDK2, CDKL1, CDKN3, CDO1, CDR2, CDRT4, CDS1, CEACAM1, CEACAM21, CEBPA, CEBPB, CECR2, CELSR1, CELSR3, CENPA, CENPE, CENPU, CEP112, CEP55, CERS2, CES1, CFAP107, CFAP126, CFAP161, CFAP184, CFAP206, CFAP210, CFAP221, CFAP251, CFAP276, CFAP43, CFAP45, CFAP46, CFAP52, CFAP53, CFAP54, CFAP57, CFAP61, CFAP65, CFAP90, CFAP91, CFAP92, CFB, CFH, CFI, CGAS, CHAC1, CHAF1B, CHEK2, CHGB, CHI3L1, CHI3L2, CHODL, CHRNA9, CHST11, CHST2, CHST6, CHST8, CHSY3, CIITA, CIMAP1D, CIMAP3, CIMIP2C, CIMIP5, CISH, CITED4, CKMT2, CLCF1, CLCNKA, CLCNKB, CLDN11, CLDN23, CLDN7, CLEC17A, CLEC18A, CLEC18B, CLEC18C, CLEC2B, CLEC4F, CLEC5A, CLEC7A, CLGN, CLIC1, CLIC2, CLIC6, CLMB, CLMP, CLSPN, CLUL1, CMKLR2, CMTM7, CMYA5, CNFN, CNMD, CNN1, CNN3, CNPY1, CNTNAP3, COCH, COL11A2, COL12A1, COL14A1, COL15A1, COL17A1, COL18A1, COL1A1, COL1A2, COL21A1, COL27A1, COL2A1, COL3A1, COL4A5, COL4A6, COL5A1, COL5A2, COL6A2, COL6A3, COL8A1, COL8A2, COLEC11, COLEC12, COPZ2, CORO1A, COX7A1, CP, CPA4, CPED1, CPNE5, CPNE6, CPNE8, CPPED1, CPQ, CPZ, CRABP1, CRABP2, CRACDL, CRB2, CREB3L1, CREB3L4, CRIP1, CROT, CRTAC1, CRTAM, CRYBB1, CRYBG3, CRYGD, CRYZ, CSF1R, CSF2RA, CSF2RB, CSF3R, CSMD3, CSNK1A1L, CSPG5, CSRP1, CST7, CTBS, CTF1, CTHRC1, CTLA4, CTSC, CTSH, CTSS, CTSV, CTSW, CTSZ, CTXN1, CUL7, CX3CR1, CXCL10, CXCL11, CXCL12, CXCL14, CXCL6, CXCL9, CXCR3, CXCR6, CXXC4, CYB561, CYB5R2, CYBA, CYBB, CYBRD1, CYP11A1, CYP17A1, CYP1B1, CYP21A2, CYP27A1, CYP2A6, CYP2S1, CYP39A1, CYP3A5, CYP4F12, CYP4F3, CYSTM1, CYTH4, CYTIP, CYTL1, D2HGDH, DAPP1, DAW1, DCDC2, DCTD, DCX, DDB2, DDIT4L, DEDD2, DEF6, DENND1C, DENND2D, DEPDC1, DEPDC1B, DEPP1, DERL3, DES, DGKG, DHDH, DHH, DHRS3, DIAPH3, DIPK1A, DIPK2A, DIRAS3, DISC1, DKK2, DKKL1, DLEC1, DLGAP5, DLL1, DLX1, DMC1, DMD, DMKN, DMRTA2, DNAAF1, DNAAF19, DNAAF3, DNAH11, DNAH5, DNAH6, DNAH9, DNAI3, DNAI4, DNAI7, DNAJA4, DNAJC22, DNALI1, DNASE1L3, DOCK2, DOCK7, DOCK8, DOK3, DPP4, DPY19L1, DPYD, DRAXIN, DRC1, DRC12, DRC2, DRC3, DRC7, DSC2, DSCAM, DSCAML1, DSG2, DUSP10, DUSP23, DUSP4, DUSP9, DYDC2, DYNLRB2, DYNLT3, DYNLT5, E2F2, E2F7, EAF2, EBF3, EBF4, EBI3, ECE1, ECHDC2, ECHDC3, ECM2, ECRG4, EFEMP1, EFEMP2, EFHC2, EFHD2, EFNA4, EFNB2, EGF, EGFL6, EID2, EID3, ELF4, ELOVL1, EMB, EMILIN1, EMILIN2, EMILIN3, EMP1, EMP3, EN2, ENPP1, EOMES, EPHA4, EPHA7, EPHB2, EPHX2, EPHX3, EPN2, EPS15, EPSTI1, ERP27, ESM1, ESPNL, ESRP1, ESYT1, ETS1, ETV5, ETV7, EVA1C, EVC2, EVI2B, EVPL, EYA2, EYA4, F11R, F13A1, F2RL1, F2RL2, F3, FAAP24, FABP3, FABP5, FAH, FAM110C, FAM114A1, FAM133A, FAM168A, FAM177B, FAM178B, FAM180B, FAM181A, FAM184B, FAM221B, FAM241A, FAM241B, FAM3B, FAM43B, FAM50B, FAM53A, FAM76A, FAM81B, FANCA, FANK1, FAP, FBLN1, FBLN2, FBLN5, FBP1, FBXL13, FBXO17, FBXO32, FCER1G, FCGBP, FCGR1A, FCGR2A, FCGR2B, FCGR2C, FCGR3A, FCHSD1, FERMT3, FES, FFAR4, FGD2, FGF1, FGFBP2, FGFBP3, FGFR3, FGFRL1, FGL2, FHAD1, FHDC1, FHL2, FHL3, FHOD1, FIBCD1, FILIP1L, FKBP1B, FKBP5, FKBP9, FLNA, FLNC, FLRT1, FLVCR2, FMNL1, FMOD, FNBP1L, FNDC1, FNDC11, FOLR1, FOLR2, FOXC1, FOXD1, FOXG1, FOXJ1, FOXP2, FPGT, FPR1, FPR2, FRAS1, FRMPD1, FRRS1, FRZB, FSIP1, FSTL1, FTL, FUCA1, FUCA2, FUOM, FXYD1, FXYD3, FXYD5, FYB1, FZD2, FZD5, FZD6, FZD8, FZD9, G0S2, GABBR1, GABRE, GADD45A, GALM, GALNT13, GALNT3, GALNT4, GALR1, GAPT, GARIN5A, GAS2L2, GAS2L3, GAS6, GAS7, GATA3, GBGT1, GBP1, GBP2, GBP3, GBP5, GCA, GCH1, GCHFR, GCK, GCLM, GCNT1, GCNT2, GCOM1, GCSAM, GDAP1L1, GDF15, GDF5, GDPD2, GEM, GFI1, GFPT2, GFRA1, GFRA2, GFRA3, GGACT, GIMAP4, GINS2, GINS4, GIPC2, GJA1, GJA5, GJB2, GJB3, GJC1, GJD3, GLDC, GLDN, GLI2, GLI3, GLIPR1, GLIS3, GLMP, GLRA1, GLRX, GMFG, GMPR, GNA14, GNA15, GNG12, GNG5, GNGT2, GNLY, GPAT2, GPBP1L1, GPC3, GPC4, GPR132, GPR143, GPR158, GPR160, GPR161, GPR17, GPR171, GPR173, GPR183, GPR27, GPR37, GPR45, GPR55, GPR65, GPR84, GPR88, GPRC5A, GPSM3, GPX7, GPX8, GRB14, GREM1, GRID2, GRID2IP, GRIK1, GRIK2, GRIN3A, GSAP, GSDMA, GSDMC, GSDMD, GSG1, GSN, GSTM5, GUCA1A, GULP1, GYPC, GYPE, GZMA, GZMH, GZMK, H2AJ, H2BC11, H2BC12, H3C6, H4C8, HAAO, HABP2, HACD4, HAMP, HAVCR2, HBA1, HCK, HCLS1, HCST, HDAC1, HDAC4, HDHD3, HEBP1, HENMT1, HERC5, HERC6, HEY1, HFE, HGD, HGF, HHEX, HIP1R, HKDC1, HLA-DMA, HLA-DMB, HLA-DOA, HLA-DPA1, HLA-DPB1, HLA-DQA1, HLA-DQA2, HLA-DQB1, HLA-DQB2, HLA-DRA, HLA-DRB1, HLA-DRB5, HLA-G, HMBOX1, HMGCL, HMOX1, HOPX, HORMAD2, HOXA1, HOXA10, HOXA11, HOXA3, HOXA4, HOXA5, HOXA7, HOXA9, HOXB13, HOXB2, HOXB3, HOXB4, HOXB7, HOXC10, HOXC4, HOXC5, HOXD13, HOXD9, HPD, HPGDS, HPN, HPRT1, HPS1, HS2ST1, HS3ST1, HSBP1L1, HSD17B3, HSD3B7, HSF2BP, HSF4, HSH2D, HSPA1B, HSPA2, HSPB1, HSPB6, HSPB7, HTATIP2, HTR1D, HVCN1, ICAM1, ICAM4, ICOSLG, ID3, IER3, IFI30, IFI44, IFI44L, IFI6, IFITM1, IFITM2, IFITM3, IFNLR1, IFT25, IFT56, IGF1, IGF2, IGF2BP2, IGF2BP3, IGFBP2, IGFBP6, IGFLR1, IGSF1, IGSF10, IGSF3, IGSF9B, IKZF1, IL10, IL10RA, IL12RB1, IL13RA1, IL15, IL15RA, IL18, IL1R1, IL20RA, IL2RB, IL2RG, ILDR2, IMPA2, INAVA, INHBC, INKA1, INMT, INPP5D, INSM2, IQCH, IQGAP1, IQGAP2, IQUB, IRAG2, IRAK2, IRF5, IRF6, IRF7, IRX5, ISG15, ISG20, ISLR, ISYNA1, ITGA11, ITGA2, ITGA2B, ITGAL, ITGAM, ITGB2, ITGB3, ITGB4, ITGB5, ITGB7, ITK, ITPKB, ITPKC, JAK3, JCHAIN, JHY, JPH1, JUN, JUP, KANK1, KANK2, KBTBD12, KCNE1, KCNE3, KCNE5, KCNG1, KCNH7, KCNIP1, KCNIP2, KCNIP3, KCNJ1, KCNJ11, KCNK10, KCNK13, KCNK3, KCNK5, KCNQ1, KCNT2, KDELR1, KDELR3, KHNYN, KIAA0040, KIAA1755, KIAA2013, KIF13A, KIF16B, KIF17, KIF18A, KIF21B, KIF23, KIF26B, KIF2C, KISS1R, KL, KLF5, KLHDC7A, KLHDC7B, KLHL26, KLHL4, KLRB1, KMO, KNCN, KRT18, KRT7, KRT8, KRT80, KRT86, KYNU, LACC1, LAG3, LAIR1, LAMA2, LAMA4, LAMB1, LAMP3, LAMTOR5, LAPTM5, LAT2, LATS2, LAX1, LCA5L, LCAT, LCK, LCP1, LCP2, LCTL, LDHA, LDLRAD2, LDLRAP1, LEFTY2, LEKR1, LENG9, LGALS1, LGALS12, LGALS3, LGALS8, LGALS9, LGALS9C, LGI4, LGR6, LHFPL2, LHFPL3, LHFPL6, LHX3, LHX5, LILRA2, LILRB1, LILRB2, LILRB3, LILRB4, LIMD1, LIMS2, LINGO2, LIPC, LLGL2, LMCD1, LMNTD2, LMO4, LOX, LOXL1, LOXL4, LPAR1, LPAR5, LPAR6, LPCAT2, LPIN3, LRAT, LRGUK, LRIG3, LRIT2, LRMDA, LRP4, LRRC10B, LRRC17, LRRC25, LRRC37A2, LRRC39, LRRC42, LRRC43, LRRC61, LRRC66, LRRC75B, LRRIQ1, LRRN1, LRRN4, LRRTM3, LRRTM4, LSP1, LST1, LTB, LTBP1, LTBP2, LTBR, LTF, LUM, LY86, LY96, LYL1, LYN, LYPD3, LYPD6, LYPLA2, M1AP, MACC1, MADCAM1, MAF, MAGI3, MAGOH, MALL, MAMDC2, MAMDC4, MAML3, MAN1A1, MAN1C1, MAOB, MAP10, MAP1LC3C, MAP2K3, MAP3K19, MAP3K7CL, MAP3K8, MAP4K1, MAPK13, MAPK15, MARCHF4, MARVELD1, MATCAP1, MATN2, MBOAT1, MBOAT7, MCAM, MCOLN3, MCUB, MDFIC, MDGA2, MEDAG, MEGF10, MEGF11, MELK, MEOX2, MESP2, MET, MFAP2, MFAP4, MFAP5, MFNG, MGMT, MGST2, MIA, MICAL1, MICALL2, MICB, MICOS10, MILR1, MINDY4, MITF, MLXIPL, MMD2, MMEL1, MMP14, MMP16, MMP7, MMP9, MND1, MNDA, MOCOS, MORN3, MORN5, MOXD1, MPL, MPZL2, MRC1, MRC2, MRGPRF, MRPS15, MS4A4A, MS4A6A, MS4A7, MSLN, MSN, MSR1, MSRB3, MST1, MT1A, MT1E, MT1M, MT3, MTARC1, MX1, MX2, MYADM, MYBL2, MYBPC1, MYBPHL, MYCBP, MYCBPAP, MYH11, MYH6, MYH7, MYL12A, MYL9, MYLK, MYO1D, MYO1F, MYO1G, MYO3A, MYO3B, MYO5B, MYO5C, MYO7A, MYO7B, MYOCD, MYOF, MYOM3, MYOZ1, MYT1, NABP1, NADK, NALF1, NAT16, NAT2, NAV1, NBL1, NCF1, NCF2, NCF4, NCKAP1L, NCMAP, NCR3LG1, NDNF, NDUFA3, NECAP2, NEK11, NEU4, NEUROD1, NEXN, NFAM1, NFATC1, NFE2L3, NFIA, NFKBIB, NGFR, NHLH2, NHLRC1, NHSL3, NIBAN1, NID2, NINJ1, NINJ2, NIPAL3, NIPSNAP3A, NKAPL, NKG7, NKX2-1, NKX6-1, NLGN3, NLRC4, NLRP3, NME5, NMI, NMRAL1, NNAT, NNMT, NOD1, NOG, NPC2, NPNT, NPR3, NPTX2, NPY2R, NR2E1, NR2F2, NR4A2, NR4A3, NRROS, NSUN7, NT5DC3, NTAN1, NTN5, NTNG1, NTS, NUAK2, NUDT14, NUF2, NUMBL, NUP62CL, NXNL2, OAS1, OAS2, OASL, OCIAD2, ODAD2, ODF2L, OGN, OIP5, OLFML1, OLFML2B, OLFML3, OLIG1, OLR1, OPLAH, OPN3, ORC1, OSBPL10, OSBPL9, OSCAR, OSCP1, OSM, OSMR, OSR1, OSR2, OSTF1, OTOF, OTOS, OTP, OTX1, OXER1, OXTR, P2RX1, P2RX3, P2RY13, P2RY2, P2RY6, P3H2, P4HA3, PALM2AKAP2, PALMD, PARP12, PARP15, PARVB, PARVG, PAX2, PBXIP1, PCARE, PCDH20, PCDHA4, PCDHB2, PCDHGA3, PCDHGC3, PCDHGC4, PCED1B, PCOLCE, PCP4, PDCD1LG2, PDE6B, PDE6G, PDE8A, PDGFA, PDGFD, PDGFRL, PDIA5, PDK3, PDLIM1, PDLIM4, PDLIM7, PDPN, PDZD2, PDZK1IP1, PEBP4, PEF1, PGA3, PGA4, PGA5, PGAM2, PGM5, PHACTR2, PHETA2, PHEX, PHF11, PHLDA1, PHLDA2, PHTF1, PHYH, PI16, PICK1, PID1, PIH1D2, PIK3AP1, PIK3CD, PIK3CG, PIK3R5, PIPOX, PIR, PITHD1, PIWIL3, PLA2G5, PLAAT4, PLAAT5, PLAG1, PLAGL1, PLAT, PLAU, PLAUR, PLB1, PLBD1, PLCB2, PLCE1, PLCG2, PLD1, PLD3, PLD4, PLEK, PLEKHA4, PLEKHG4, PLEKHG4B, PLEKHG5, PLEKHG6, PLIN1, PLK2, PLLP, PLOD1, PLP2, PLPP2, PLPP3, PLPPR1, PLS3, PLSCR1, PLTP, PLXDC2, PMEL, PMP22, PNPLA4, PODNL1, POGLUT3, POLR2F, POMK, POP4, POPDC1, POSTN, POU2AF1, POU3F1, PPCS, PPFIBP2, PPIC, PPIL6, PPM1J, PPM1M, PPP1R15A, PPP1R1B, PPP1R1C, PPP1R36, PPP1R3G, PPP1R42, PRAM1, PRDM16, PRDM6, PRDX1, PRDX6, PRELID2, PREX2, PRF1, PRICKLE3, PRKCD, PRMT2IP, PRND, PROC, PROK2, PROM1, PROSER3, PROX2, PRPS2, PRR15, PRR16, PRR29, PRR32, PRRX2, PRSS23, PRSS36, PSD4, PSENEN, PSRC1, PSTPIP2, PTAFR, PTCH2, PTGER2, PTGER3, PTGER4, PTGR1, PTGS1, PTHLH, PTK2B, PTP4A2, PTPN22, PTPN3, PTPN6, PTPN7, PTPRC, PTPRF, PTPRU, PTPRZ1, PTTG1, PVRIG, PYCARD, PYGL, PYGM, PYHIN1, PYROXD2, QNG1, QPCT, RAB11FIP1, RAB31, RAB32, RAB34, RAB36, RAB38, RAB3IP, RAB4B, RAC2, RAD51, RAD51AP1, RAD54B, RAD54L, RAP1A, RARRES1, RARRES2, RASAL3, RASEF, RASGRP4, RASL10A, RASSF10, RASSF2, RASSF5, RASSF9, RBM24, RBM47, RBMS1, RBP1, RBP7, RBPMS, RCAN3, RCN3, RCOR2, RCVRN, RDH12, RDH5, REEP4, RELN, REM1, RET, RFTN1, RGMB, RGN, RGR, RGS10, RGS14, RGS16, RGS17, RGS18, RGS22, RGS3, RGS9BP, RHBDF2, RHBDL3, RHEBL1, RHOC, RHOD, RHOF, RHOH, RHPN2, RIBC1, RIBC2, RINL, RIOX1, RIOX2, RIPK3, RNASE1, RNASE2, RNASE3, RNASE4, RNASE6, RNASET2, RNF130, RNF135, RNF149, RNF212, RNLS, ROBO1, ROPN1L, ROR1, ROR2, RPE65, RPL21, RPL39L, RPP25, RPS6KA1, RRAD, RSAD2, RSPH1, RSPH10B2, RSPH14, RSPH4A, RSPH9, RTCA, RTP5, RUBCNL, RUMY1, RUMY2, RUNX1, RUNX2, S100A10, S100A11, S100A13, S100A14, S100A2, S100A3, S100A4, S100A6, S1PR3, SACK1D, SACK1H, SAMD15, SAMD3, SAMD9L, SAMSN1, SAPCD2, SARDH, SASH3, SATB1, SBSPON, SCD5, SCEL, SCGB1D2, SCIN, SCML4, SCN3A, SCN5A, SCN7A, SCNN1A, SCP2, SCPEP1, SDC1, SDC2, SDC4, SEC16B, SEC31B, SECTM1, SELENBP1, SELENOF, SELENOM, SELENOP, SELENOW, SELPLG, SEMA3A, SEMA3C, SEMA3F, SEMA4D, SEMA5A, SERINC2, SERPINA1, SERPINA3, SERPINA5, SERPINB1, SERPINB9, SERPINF1, SERPINF2, SERPING1, SERPINH1, SERTAD1, SERTAD3, SERTAD4, SEZ6, SEZ6L, SFRP4, SGMS2, SH2B2, SH2D1A, SH2D2A, SH2D4A, SH3BGR, SH3BGRL3, SH3TC1, SHC3, SHISA2, SHISA9, SHISAL2A, SHKBP1, SHMT1, SHROOM3, SHTN1, SIGIRR, SIGLEC10, SIGLEC11, SIGLEC14, SIGLEC16, SIGLEC9, SIMC1, SIPA1, SIRPB2, SIRPG, SIT1, SIX5, SKA1, SKAP1, SKAP2, SKIDA1, SKOR1, SLA, SLAMF1, SLAMF6, SLC11A1, SLC13A3, SLC13A4, SLC14A2, SLC15A3, SLC16A12, SLC16A3, SLC16A4, SLC16A5, SLC16A8, SLC17A8, SLC17A9, SLC1A5, SLC22A15, SLC24A3, SLC25A10, SLC25A24, SLC25A45, SLC26A1, SLC26A4, SLC27A6, SLC2A10, SLC2A4RG, SLC2A5, SLC34A2, SLC35F1, SLC37A2, SLC38A1, SLC39A4, SLC44A3, SLC45A2, SLC47A1, SLC47A2, SLC49A3, SLC4A2, SLC66A3, SLC6A16, SLC6A18, SLC7A10, SLC7A7, SLC7A9, SLC8A3, SLC9A1, SLC9A3, SLC9A7, SLC9C2, SLCO3A1, SLFN11, SLFN12, SLFNL1, SLIT1, SLIT3, SLN, SMAD9, SMC4, SMIM24, SMIM3, SMOC1, SMS, SNAI1, SNTA1, SNTG1, SNTG2, SNX10, SNX22, SNX7, SOCS1, SOCS2, SOD2, SOD3, SOWAHD, SOX6, SOX8, SP100, SP140L, SP8, SP9, SPA17, SPACA6, SPAG1, SPAG17, SPATA1, SPATA17, SPATS2L, SPEF1, SPEF2, SPHK1, SPI1, SPINT1, SPINT2, SPMIP4, SPMIP6, SPN, SPOCD1, SPON2, SPRY3, SPSB4, SPTSSB, SPX, SQOR, SRGN, SRPX2, SRRM3, SSBP2, SSH3, SSTR2, SSX2IP, ST3GAL3, ST6GALNAC2, ST6GALNAC5, ST8SIA4, STAB1, STAC, STAT5A, STAT6, STC2, STEAP3, STH, STIL, STK32A, STK40, STMN1, STON2, STOX1, STPG1, STX11, STX3, STXBP2, SULF1, SULF2, SULT1A1, SULT2B1, SUSD2, SUSD3, SUSD5, SVBP, SVIL, SVOPL, SWAP70, SYCE2, SYK, SYNC, SYNDIG1, SYNDIG1L, SYNGR2, SYNM, SYNPO, SYTL1, SYTL3, TACC3, TACSTD2, TAF13, TAF7L, TAFA3, TAGLN, TAGLN2, TAL2, TAS1R1, TBC1D1, TBC1D10A, TBC1D10C, TBC1D8B, TBX18, TBX21, TBXAS1, TC2N, TCEA3, TCF7, TCFL5, TCIM, TCIRG1, TCTN2, TEAD2, TEAD3, TEAD4, TEC, TENT5B, TES, TESK2, TESMIN, TET1, TEX26, TFEC, TFPI, TG, TGFB1, TGFB2, TGFBR3, TGIF1, TGM3, THBS1, THEMIS2, THNSL2, THSD7A, TICAM2, TIMD4, TIMP1, TIPE1, TIPE2, TIPE3, TK1, TLCD4, TLE1, TLE4, TLE6, TLR1, TLR2, TLR5, TLR7, TLR8, TM2D1, TMBIM1, TMC1, TMC3, TMC8, TMCO4, TMEM106A, TMEM106C, TMEM109, TMEM119, TMEM121, TMEM147, TMEM150C, TMEM154, TMEM156, TMEM167B, TMEM169, TMEM176A, TMEM176B, TMEM185B, TMEM200B, TMEM217, TMEM220, TMEM230, TMEM255B, TMEM266, TMEM31, TMEM52B, TMEM61, TMEM67, TMEM71, TMEM74, TMEM91, TMPRSS3, TMSB10, TMT1B, TMTC2, TNC, TNFAIP6, TNFAIP8, TNFRSF11A, TNFRSF11B, TNFRSF12A, TNFRSF14, TNFRSF1A, TNFRSF1B, TNFRSF8, TNFSF12-TNFSF13, TNFSF13, TNFSF8, TNFSF9, TNK2, TNR, TNXB, TOM1L1, TP53AIP1, TPPP3, TPRG1, TPRG1L, TRAF3IP3, TREM2, TRH, TRIM29, TRIM36, TRIM38, TRIM61, TRIM67, TRIP6, TROAP, TRPC3, TRPM2, TRPM8, TRPV2, TRPV4, TSLIG1, TSPAN10, TSPAN11, TSPAN19, TSPAN2, TSPAN32, TSPO, TSPYL5, TSSK1B, TSSK4, TSTD1, TTC12, TTC39A, TTF2, TUB, TUBA1B, TUBA1C, TUBB4B, TUBB6, TUSC1, TWIST1, TXLNA, TXNDC2, TYMP, TYMS, TYROBP, UBASH3A, UBD, UBE2C, UBE2S, UBE2T, UBXN10, UBXN11, UCHL1, UCP2, ULBP1, ULBP3, ULK4, UNC79, UNC80, UNC93B1, UPP1, USP49, USP53, VAMP3, VAMP5, VAMP8, VANGL1, VASN, VAV1, VAV3, VAX1, VAX2, VCAM1, VCL, VDR, VENTX, VIM, VIT, VRK2, VSIG10L, VSIG4, VWA1, VWA3A, VWA3B, VWC2L, WDFY4, WDR38, WDR47, WDR62, WDR72, WDR86, WDR93, WDR97, WFDC2, WFIKKN2, WIPF3, WLS, WNK3, WNT16, WNT2, WNT2B, WNT4, WSCD1, WTIP, WWP2, XAF1, XG, XK, XKR4, XKR6, XKR7, XKR8, XYLT1, YAP1, YWHAH, ZBP1, ZBTB20, ZBTB37, ZBTB42, ZBTB8B, ZC2HC1C, ZCCHC24, ZDHHC12, ZDHHC19, ZDHHC22, ZDHHC23, ZFAND4, ZFP36, ZFR2, ZIC2, ZIC5, ZMAT3, ZMYND12, ZNF157, ZNF219, ZNF436, ZNF462, ZNF474, ZNF518B, ZNF534, ZNF541, ZNF600, ZNF618, ZNF660, ZNF662, ZNF676, ZNF683, ZNF727, ZNF816, ZNF843, ZNF99, ZSCAN23, ZSCAN5A, ZSWIM4
Column: Table_2.XLSX-DEG-gene_name
Caption: levels of TMEM230 in patient gliomas derived from the functional enrichment are shown in **Supplementary Tables 2**  All enriched pathways identified different between high or low TMEM230 from differentially expressed genes (DEG) in patient samples of oligodendrogliomas A)  Click here for additional data file

Paper: PMC8636015
